Paper: PMC12307602
Gene lists read by software from the paper's tables and supplementary files (Rummagene). Names were converted to human gene symbols, whatever the organism studied; row order is not kept.

Column: 41467_2025_61894_MOESM4_ESM.xlsx-Fig_3g-Gene
Genes (17): ATP6V0A1, ATP6V0A2, ATP6V0A4, ATP6V0B, ATP6V0C, ATP6V0D1, ATP6V0D2, ATP6V0E1, ATP6V1A, ATP6V1B1, ATP6V1C2, ATP6V1D, ATP6V1E1, ATP6V1F, ATP6V1G1, ATP6V1G2, ATP6V1H
